Paper: PMC8770986 (part 3 of 4)
Source: Rummagene, which extracts columns of genes from supplementary tables. Genes are given as human symbols even where the study used another organism, and not in the table's order.

Column: Table4.CSV--SYMBOL
Caption: Click here for additional data file
Genes (2002): A2ML1, A3GALT2, AACS, AADACL2, AADACL3, ABAT, ABCA13, ABCA8, ABCB11, ABCC12, ABCC4, ABCD4, ABCG2, ABCG5, ABHD12, ABHD17C, ABHD18, ABLIM1, ACACA, ACER3, ACKR1, ACOT12, ACOT13, ACOX3, ACOXL, ACSL1, ACSL3, ACSM4, ACSM6, ACSS2, ACTC1, ACTL7B, ACTR2, ACVR2A, ADAMTS20, ADAMTS3, ADAMTS9, ADARB2, ADCY2, ADCY3, ADD3, ADGRF5, ADGRL2, ADGRL3, ADHFE1, ADK, ADPGK, ADTRP, AEBP2, AFF1, AFG2A, AFG3L2, AGAP1, AGFG1, AGL, AGO3, AGTPBP1, AHSG, AIG1, AIMP1, AK2, AKAP13, AKIRIN2, AKR1D1, ALCAM, ALDH1A2, ALG9, ALK, ALKAL2, ALOX15B, ALOX5, ANAPC1, ANGEL2, ANGPTL1, ANGPTL7, ANKFN1, ANKHD1, ANKRD44, ANKRD50, ANKRD53, ANKRD7, ANO10, ANO2, ANP32E, ANTXR2, ANXA1, AOC2, AP3S1, AP4E1, APBA1, APBA2, APBB1IP, APBB2, APC, APCS, APOB, AQP8, AQR, ARAP2, ARAP3, ARB2A, ARC, AREL1, ARFGAP3, ARFGEF1, ARFGEF2, ARHGAP12, ARHGAP15, ARHGAP20, ARHGAP22, ARHGAP24, ARHGAP26, ARHGEF12, ARHGEF26, ARHGEF28, ARHGEF4, ARHGEF7, ARID1A, ARID1B, ARID4B, ARL14EPL, ARL5A, ARL5B, ARL8B, ARMC10, ARMC3, ARNT, ARPC1B, ARRDC3, ARRDC4, ARSG, ASAP1, ASB7, ASB8, ASCL4, ASF1B, ASIC5, ASIP, ASL, ASXL2, ATAD5, ATF6, ATG10, ATG14, ATG16L1, ATG16L2, ATG2A, ATG5, ATG7, ATL2, ATM, ATOH8, ATOX1, ATP10B, ATP11A, ATP13A4, ATP2C2, ATP5MC3, ATP5PF, ATP6V0A4, ATP6V1B2, ATP6V1C1, ATP6V1H, ATP8A2, ATP8B4, ATXN1, AUTS2, AZIN1, B3GALT2, B3GALT5, B3GNT6, B4GALNT3, B9D1, BANK1, BANP, BASP1, BAZ2B, BBS10, BCAS2, BCL2L13, BCL6, BDH1, BDKRB2, BDNF, BIVM, BLCAP, BLOC1S3, BLOC1S6, BLTP1, BMAL1, BMP2, BMP6, BMPR1B, BNIP1, BNIP2, BOD1L1, BRI3, BRPF3, BTBD10, BTBD7, BTLA, BTRC, BUB1, C10orf71, C10orf90, C12orf43, C14orf180, C15orf40, C16orf78, C17orf67, C1D, C1GALT1C1L, C1QTNF3, C1QTNF7, C1orf21, C1orf87, C20orf204, C2CD4B, C3orf70, C4orf46, C5AR1, C5orf15, CAAP1, CAB39, CABYR, CACNA1D, CACNA1E, CACNA1I, CACNA2D1, CACNA2D4, CACNB2, CALCRL, CALML4, CALML5, CALN1, CAMKMT, CAMP, CAMTA1, CAP2, CARD11, CARMIL1, CASP7, CAVIN2, CBLIF, CBY3, CCDC125, CCDC141, CCDC146, CCDC149, CCDC150, CCDC163, CCDC170, CCDC171, CCDC175, CCDC18, CCDC69, CCDC86, CCDC91, CCDC93, CCIN, CCL1, CCN2, CCNE2, CCR3, CCT6B, CD101, CD14, CD160, CD163L1, CD244, CD36, CD44, CD5, CD55, CDC34, CDC42EP3, CDCA7, CDCA7L, CDH11, CDH20, CDH6, CDHR1, CDIN1, CDK13, CDK14, CDK19, CDK5R1, CDK5RAP2, CDKAL1, CDR2, CDRT15, CEACAM6, CEBPB, CEBPE, CEBPZ, CELF3, CEMIP2, CEP126, CEP350, CEP57, CEP97, CERKL, CERT1, CFAP126, CFAP20DC, CFAP221, CFAP58, CFAP61, CFDP1, CFL2, CFLAR, CHAC2, CHCHD7, CHD7, CHGA, CHML, CHMP2B, CHMP3, CHN1, CHRM3, CHRM5, CHRNA7, CHST1, CHSY3, CINP, CIP2A, CIPC, CITED4, CKAP4, CLASP2, CLEC18B, CLEC4A, CLEC4E, CLEC6A, CLINT1, CLIP1, CLIP4, CLMB, CLNK, CLOCK, CLPB, CLSTN1, CLTCL1, CMC1, CMTM8, CNNM2, CNNM3, CNOT6L, CNR1, CNR2, CNTLN, CNTN1, CNTN5, CNTNAP2, CNTNAP5, COA5, COBL, COL10A1, COL21A1, COL23A1, COL24A1, COL25A1, COL5A1, COL6A1, COMMD10, COMMD8, COPB1, COPS8, CORO2A, CPA4, CPA6, CPD, CPEB2, CPEB3, CPM, CPN1, CPNE3, CPNE4, CPPED1, CPQ, CPVL, CRADD, CREB5, CREBRF, CRHR2, CRIP3, CRISP1, CRISPLD2, CRYBA1, CRYBG1, CRYBG3, CRYL1, CSNK1A1L, CSNK1G1, CSRNP2, CSTA, CTDP1, CTNND2, CTSS, CTTNBP2NL, CTU1, CTXN3, CUL2, CUL3, CUX2, CWC22, CWC25, CWC27, CXCL5, CXCL8, CXCR6, CYB5A, CYB5R2, CYFIP2, CYP27A1, CYP27C1, CYP3A5, CYP4F2, CYP4F3, CYRIA, CYRIB, CYSTM1, DACT1, DAD1, DAOA, DAPK2, DAW1, DAZL, DBF4, DCAF1, DCAF10, DCP1B, DCPH1, DCT, DCUN1D1, DDI1, DDX25, DDX46, DEFB123, DENND1A, DENND2A, DENR, DEPDC1, DEPDC1B, DERL1, DGCR2, DGKI, DHFR, DHRS7B, DHRS9, DHX40, DHX8, DICER1, DIP2A, DIP2B, DIP2C, DIPK2A, DIS3L2, DISC1, DISP1, DLD, DLEC1, DLX1, DLX2, DMAC1, DMC1, DMRTA2, DMXL1, DMXL2, DNAAF11, DNAH17, DNAJC5, DNM3, DNMBP, DNMT1, DOCK10, DOCK2, DOCK4, DOCK8, DOK6, DPF1, DPH3, DPH5, DPYD, DRAM1, DSC1, DSPP, DTD1, DTHD1, DTNBP1, DUS4L, DUSP10, DUSP16, DUSP26, DYM, DYNC1I1, DYNC1I2, DYNC1LI1, DYNLT2B, DYNLT5, DYRK2, DYSF, EAPP, EBF1, EBLN1, ECT2L, EDAR, EDIL3, EDN1, EEA1, EEF1AKMT1, EEF1G, EEPD1, EFCAB13, EFCAB5, EFL1, EFNA5, EFR3A, EGFLAM, EGLN3, EHBP1, EIF3H, EIF3L, EIF4ENIF1, EIF4G3, EIF5A2, EIPR1, ELL2, ELMO1, ELMOD3, EMB, EMC1, EML1, EML5, EML6, EMSY, EMX1, ENAH, ENO1, ENPP6, ENTPD7, ENTREP1, ENTREP2, EPAS1, EPB41L2, EPB42, EPC2, EPG5, EPHA4, EPHX1, ERC1, ERCC3, ERCC6, ERICH4, ERLIN1, ERP27, ESPL1, ESR1, ETS1, EVC2, EVI5, EXOC1, EXOC4, EXOC6B, EXOSC7, EXPH5, EXT1, EYA3, EZR, F12, F13A1, F3, F5, FAAH, FABP12, FABP3, FABP6, FABP7, FADS3, FAF1, FAF2, FAM107B, FAM110B, FAM120A, FAM120AOS, FAM120B, FAM135B, FAM13A, FAM149A, FAM174A, FAM177A1, FAM181B, FAM186A, FAM193A, FAM194C, FAM204A, FAM20A, FAM216B, FAM237A, FAM241A, FAM3C, FAM47E-STBD1, FAM76B, FAP, FARS2, FARSB, FASLG, FBN1, FBN2, FBXL13, FBXL5, FBXO25, FBXO36, FBXO38, FBXO40, FBXO45, FBXO47, FBXW11, FCAR, FCHSD2, FEM1C, FER1L6, FGD4, FGF1, FGF12, FGF23, FHIP2A, FHIT, FHOD3, FIG4, FIGNL1, FIRRM, FLVCR1, FLYWCH1, FNBP1L, FNDC3B, FNDC5, FNDC9, FOXI1, FOXI2, FOXL2, FOXN2, FOXP1, FRAS1, FREM1, FRMD3, FRMD5, FSAF1, FSCN3, FTO, FUT8, FXR1, FYRD1, FZD5, GAB2, GALK2, GALNT1, GALNT10, GALNT11, GALNT13, GALNT2, GALNT7, GALNT9, GAPVD1, GARIN2, GARS1, GAS7, GATA3, GATB, GATM, GBA3, GBE1, GBF1, GCLC, GCM1, GCNT2, GDAP2, GDF10, GDF7, GFOD1, GFOD2, GFPT2, GFRA2, GGA2, GHSR, GIMD1, GINS4, GJB6, GK5, GLCCI1, GLDN, GLI2, GLI3, GLIPR1, GLP2R, GLRX, GLRX3, GLT1D1, GLT8D1, GMPR, GNA14, GNAL, GNG11, GNG2, GNL2, GOLGA4, GOT2, GPATCH1, GPCPD1, GPHB5, GPHN, GPN1, GPR149, GPR156, GPR160, GPR161, GPR22, GPR25, GPR26, GPR78, GPR84, GPRIN3, GPX2, GRAMD1B, GRHPR, GRIA1, GRIK3, GRIN3A, GRIP1, GRK3, GRK5, GRM7, GSK3B, GSTA2, GTF2A2, GTF2B, GUCY2C, GXYLT1, GYG1, H3-5, H6PD, HACE1, HAO1, HAS3, HCAR1, HCK, HCN4, HDAC4, HDAC9, HDDC2, HDGFL1, HDHD2, HEATR6, HEBP2, HECTD1, HELLS, HELT, HELZ2, HEMGN, HEMK2, HGD, HGF, HHEX, HHLA1, HHLA2, HIBADH, HIPK3, HIVEP1, HIVEP2, HLX, HMBOX1, HMCN1, HNRNPLL, HORMAD2, HPSE2, HRH1, HRH2, HRH4, HSD17B11, HSD17B7, HSPA12A, HSPBAP1, HTR2A, HTR3B, HTRA3, HVCN1, IARS1, ICA1, ICE2, ICOS, IFNAR1, IFT27, IGF2BP3, IGF2R, IGFBPL1, IGSF23, IKZF2, IL16, IL1R1, IL1R2, IL1RAP, IL1RN, IL22RA2, IL36R, IL6ST, INA, ING4, INHBA, INIP, INO80D, INPP1, INPP4B, INPP5F, INSC, INSIG2, INSM2, INSYN2A, INTS15, IP6K2, IPCEF1, IPO11, IQGAP1, IQSEC1, IRF5, IRF8, IRX1, IRX3, IRX5, IRX6, ISL2, ISM2, IST1, ITCH, ITGA1, ITGA2, ITGA8, ITGAE, ITGB2, ITGB8, ITLN1, ITPK1, ITPR2, IVNS1ABP, IYD, JAG1, JAKMIP2, JAKMIP3, JAM2, JAZF1, JCAD, KATNBL1, KATNIP, KAZALD1, KBTBD11, KBTBD6, KBTBD7, KBTBD8, KCNH8, KCNIP1, KCNJ12, KCNJ15, KCNJ16, KCNJ2, KCNJ6, KCNK13, KCNK9, KCNMA1, KCNMB2, KCNT2, KCTD1, KCTD12, KCTD18, KCTD9, KDM1B, KDM3A, KDM4C, KDM7A, KHDRBS2, KIAA0825, KIAA1217, KIAA1549L, KIAA2012, KIF13A, KIF1B, KIF3B, KIF5B, KIFAP3, KIRREL1, KIT, KITLG, KIZ, KLB, KLF12, KLF4, KLF5, KLHL2, KLHL20, KLHL26, KLHL27, KLHL28, KLHL29, KLHL8, KMO, KMT5A, KNTC1, KRT17, KRT24, KSR2, KTI12, KTN1, L1TD1, LAMA3, LAMTOR4, LARP1, LARP1B, LARS1, LARS2, LBR, LCLAT1, LCOR, LCORL, LDB2, LENG1, LGALS12, LGALS3, LGALS9C, LGR6, LGSN, LHFPL2, LHFPL5, LHFPL6, LHX2, LIF, LIMCH1, LIN28B, LIN52, LIN7A, LIPM, LIPN, LIX1, LLPH, LMBR1, LMNB1, LMO1, LMTK2, LMX1A, LNPK, LNX1, LPAR1, LPCAT1, LPCAT3, LPGAT1, LPL, LPP, LRMDA, LRP12, LRRC38, LRRD1, LRRFIP2, LRRN1, LRRN3, LRTM1, LSM10, LSP1, LTF, LY75-CD302, LYPLA1, LYRM7, LYST, LYZL2, MACF1, MACIR, MAIP1, MAK, MAN2B2, MANBA, MAP10, MAP2K3, MAP2K6, MAP3K1, MAP3K19, MAP3K2, MAP3K20, MAP3K8, MAP4, MAP4K4, MAP7, MAPK10, MAPK6, MAPKAP1, MARCKS, MAT2B, MB21D2, MBD3L2, MBD5, MBIP, MBL2, MBOAT2, MCCC2, MCM6, MCM8, MCTP2, MCUB, MDH1, MECOM, MED1, MED12L, MED17, MED21, MEF2C, MEFV, MEGF10, MEPE, METAP1, METTL15, METTL21A, METTL4, METTL9, MEX3B, MFN1, MFSD1, MGAM, MGARP, MGAT4A, MGAT5B, MGST1, MIA2, MICU1, MIMS1, MINAR1, MITF, MKLN1, MME, MMP24, MMP9, MMRN1, MMS22L, MOBP, MOGAT1, MOK, MORC1, MORN2, MPEG1, MPHOSPH10, MPHOSPH9, MRC2, MRM1, MRPL33, MRPL42, MRPL45, MRPS21, MRPS25, MRPS33, MRPS5, MSANTD1, MSANTD3, MSRA, MSRB1, MSRB2, MST1R, MTA3, MTCH2, MTERF1, MTERF2, MTF2, MTFR1, MTFR2, MTHFD1L, MTHFS, MTMR10, MTMR3, MTR, MTRES1, MTREX, MTRF1, MTRF1L, MTUS1, MTX2, MVB12B, MVK, MYCBP2, MYCN, MYCT1, MYD88, MYEF2, MYEOV, MYH11, MYO10, MYO1H, MYO3B, MYOM1, MYOM3, MYT1L, N4BP1, NAA35, NAA60, NAALADL2, NAB2, NABP1, NANOS2, NAPEPLD, NAT10, NAT8, NAV2, NAXD, NBPF3, NCALD, NCEH1, NCF1, NCOA1, NCOA2, NCOR1, NDFIP2, NDRG4, NDUFA10, NDUFA9, NDUFAF5, NDUFAF6, NDUFAF7, NDUFS5, NEB, NECAP1, NEDD9, NEK6, NEK7, NETO2, NFATC3, NFATC4, NFIA, NFKBIZ, NFYB, NGF, NHSL1, NINJ2, NIPAL2, NKAIN2, NLGN1, NLRC4, NMBR, NMNAT3, NMT2, NNMT, NOCT, NOG, NOS1, NOX3, NPFF, NPFFR2, NPM3, NPVF, NR2C1, NR2F2, NR3C1, NR5A2, NRDE2, NRP2, NRXN1, NRXN2, NSD2, NSMCE3, NSUN2, NT5C2, NT5DC3, NT5E, NTAQ1, NTN1, NTPCR, NTRK2, NUAK2, NUBPL, NUDT1, NUDT12, NUP107, NUP160, NUP214, NUP58, NVL, NWD1, NXPE4, OASL, ODC1, ODF2L, OGDH, OIP5, OLFM4, OLIG2, OPCML, OR10V1, OR11G2, OR3A3, OR4E2, OR52K2, OR6F1, OR6Y1, OR7A17, ORC2, ORC4, OSBP, OSCP1, OSTF1, OTOGL, OTOS, OTUD6B, OTULINL, OVOL2, OXR1, P2RY1, P3H2, P4HA1, PAAF1, PABPC1, PADI2, PAG1, PAK1, PAK6, PANK2, PAPPA, PAQR5, PAQR8, PARP12, PARP15, PARVA, PATJ, PATL1, PAX3, PBRM1, PBX1, PCCB, PCDH7, PCDH9, PCM1, PCNX1, PCNX2, PCSK1, PCSK5, PCSK9, PCTP, PDCD6IP, PDE10A, PDE1C, PDE4B, PDE4D, PDE5A, PDE6H, PDE7A, PDE8B, PDGFC, PDGFD, PDGFRA, PDHA2, PDK1, PDK4, PDYN, PDZRN4, PEF1, PELI2, PER2, PEX11A, PEX11B, PEX5, PFKFB3, PFKFB4, PFKM, PGAM1, PGAP1, PGAP2, PGBD5, PGK2, PGM3, PHACTR2, PHACTR3, PHETA1, PHF14, PHF20, PHF3, PHLDA1, PHLPP1, PHOSPHO1, PI4K2B, PIAS1, PICALM, PIERCE2, PIEZO2, PIGC, PIGU, PIK3AP1, PIK3CD, PIK3R1, PIM1, PIP4K2C, PIPOX, PIWIL4, PKD1L3, PKN2, PKP4, PLA2G2E, PLA2G4A, PLBD1, PLCD1, PLCH2, PLCL1, PLD1, PLEKHA6, PLEKHA7, PLEKHD1, PLEKHS1, PLK2, PLPP7, PLS1, PLSCR1, PLXDC2, PLXNA4, PLXNC1, PMFBP1, PNN, PNRC1, POLI, POLR1F, POLR3C, POMK, POMT2, POU2AF2, POU5F1B, POU5F2, PPARG, PPDPFL, PPFIA2, PPM1B, PPME1, PPP1R12B, PPP1R15B, PPP1R17, PPP2CB, PPP3CB, PPP4R2, PRCP, PRDM11, PRDM14, PREP, PREX2, PRICKLE2, PRKAR2A, PRKCE, PRKCH, PRKCI, PRKCZ, PRKG1, PRMT2IP, PRMT5, PROK2, PROM1, PRORP, PRR14L, PRR15, PRR9, PRRG4, PRUNE2, PSEN1, PSKH2, PSMA1, PSMD5, PSMF1, PSTPIP1, PTAR1, PTBP2, PTBP3, PTCHD3, PTF1A, PTGER2, PTGER4, PTGIS, PTGS2, PTH2R, PTHLH, PTPDC1, PTPN2, PTPRA, PTPRD, PTPRE, PTPRK, PUM2, PUS10, QTMAN, R3HDM2, RAB11FIP4, RAB18, RAB19, RAB27B, RAB31, RAB38, RAB4A, RABEP1, RAD23B, RAD51C, RAF1, RAI14, RALBP1, RALGAPA1, RALGAPA2, RALGAPB, RALGPS1, RALY, RANBP17, RANBP2, RAP1GDS1, RAPGEF5, RAPGEF6, RAPH1, RASGEF1A, RASGRF2, RASSF5, RBBP9, RBCK1, RBFOX3, RBL2, RBM19, RBM22, RBM43, RBM47, RBPJ, RC3H1, RCBTB1, RCC1, RCOR1, RCSD1, RDH10, REEP3, REG3G, RELN, RELT, REPS1, RERE, RERG, RESF1, REV1, RFPL4B, RFX3, RGL3, RGMA, RGS17, RGS18, RGS2, RGS6, RGS7BP, RGSL1, RHEX, RHPN2, RIC1, RIN2, RIOK1, RIPK4, RIPOR3, RMI1, RMI2, RNF11, RNF111, RNF13, RNF144A, RNF145, RNF146, RNF2, RNF217, RNF7, RNGTT, RPAP3, RPE65, RPGRIP1L, RPS19, RPS6KC1, RPTOR, RRAGC, RRM2B, RSBN1L, RSPO2, RTN3, RTTN, RUNDC3B, RUNX1, RUNX2, RYBP, RYR3, S100A11, S100A9, S1PR1, SACK1D, SAMD4A, SAMTOR, SAR1A, SART3, SATB1, SATB2, SAXO5, SBF2, SCAMP1, SCAPER, SCGB3A2, SCMH1, SCN8A, SCYL3, SDHAF3, SDHD, SEC11A, SEC11C, SEC24D, SEC31A, SECISBP2L, SELL, SEMA3C, SEMA3D, SEMA5A, SEMA6A, SEPTIN11, SEPTIN7, SERAC1, SERBP1, SERINC2, SERINC5, SERPINC1, SESTD1, SETD2, SETMAR, SF1, SF3B2, SFRP1, SFT2D3, SFXN1, SGK1, SGMS2, SGPP2, SH3BP5L, SH3RF2, SHANK2, SHC4, SHISAL2A, SHLD1, SHOC1, SIL1, SIMC1, SIPA1L1, SIPA1L2, SKA1, SLAMF7, SLC10A7, SLC11A2, SLC12A2, SLC14A2, SLC15A2, SLC16A12, SLC16A7, SLC18B1, SLC1A2, SLC1A3, SLC22A9, SLC24A4, SLC25A28, SLC25A34, SLC30A3, SLC30A6, SLC35A3, SLC35D3, SLC35E2B, SLC35F3, SLC36A4, SLC37A3, SLC38A10, SLC38A7, SLC39A10, SLC39A11, SLC3A1, SLC44A1, SLC45A1, SLC45A4, SLC46A2, SLC4A4, SLC52A1, SLC6A17, SLC6A5, SLC6A6, SLC71A2, SLC7A1, SLC7A7, SLC7A8, SLC8A1, SLC8A3, SLC9A8, SLC9A9, SLC9C1, SLCO2B1, SLCO3A1, SLCO4C1, SLCO5A1, SMAD6, SMAD9, SMAP2, SMARCA2, SMARCC1, SMC5, SMCO2, SMG1, SMG5, SMG6, SMIM20, SMIM26, SMIM8, SMLR1, SMURF2, SMYD3, SNCA, SND1, SNORC, SNRNP200, SNRNP27, SNX13, SNX18, SOBP, SOCS6, SORBS1, SORCS1, SORCS3, SORL1, SOS2, SOX17, SOX2, SP3, SPACA1, SPAG1, SPAG9, SPARC, SPART, SPATA6, SPATS2L, SPDYE4, SPEF2, SPESP1, SPG21, SPIDR, SPINK8, SPIRE1, SPMIP3, SPOCD1, SPOCK3, SPOPL, SPR, SPRY2, SQOR, SRA1, SRBD1, SRCIN1, SRP19, SRPK1, SRPK2, SRXN1, SSR3, SSTR2, ST18, ST3GAL1, ST6GAL2, ST6GALNAC3, ST8SIA1, ST8SIA5, STAM, STAMBPL1, STARD13, STARD5, STAT4, STAT5A, STBD1, STEAP4, STIM2, STK17B, STK3, STK35, STK38L, STON1-GTF2A1L, STOX1, STRBP, STX12, STX16, STX17, STX6, STX7, STXBP5, SUB1, SUCLA2, SUCLG2, SUCO, SUGCT, SULF1, SULF2, SULT1B1, SULT1C4, SULT1E1, SUMO1, SUN3, SUPT16H, SUSD1, SV2B, SVIL, SVIP, SYF2, SYNE1, SYT6, SYT8, TAAR5, TACC2, TACSTD2, TAF12, TAF15, TAF1B, TAF3, TAF5, TAFA2, TAMALIN, TANGO6, TANK, TARS1, TARS2, TAT, TATDN2, TAX1BP1, TBC1D1, TBC1D2B, TBC1D4, TBC1D5, TBC1D8, TBCEL, TBX3, TCAIM, TCEA1, TCF12, TCF4, TCF7L2, TCP11L2, TDRD7, TECTA, TEKT2, TEKT5, TENM4, TERF1, TET2, TEX101, TEX29, TFDP2, TGFA, TGFBR2, TGM2, TGM3, THADA, THAP4, THAP9, THBS1, THBS4, THRAP3, THSD7A, TIAM2, TICAM1, TIGD3, TIMM50, TIMP4, TINCR, TLE1, TLE3, TLE4, TLR2, TLR5, TM4SF18, TM4SF4, TM9SF2, TMC1, TMCC1, TMCO5A, TMED8, TMEM100, TMEM106B, TMEM117, TMEM120B, TMEM121, TMEM131, TMEM131L, TMEM154, TMEM158, TMEM163, TMEM170B, TMEM182, TMEM192, TMEM230, TMEM252, TMEM260, TMEM263, TMEM273, TMEM38A, TMEM52B, TMEM60, TMEM72, TMOD3, TMPRSS4, TMT1B, TMTC1, TMTC2, TMX1, TNFAIP3, TNFRSF10B, TNFRSF1B, TNFRSF21, TNFSF10, TNFSF13B, TNFSF4, TNIK, TNIP3, TNKS2, TNR, TOB1, TOGARAM1, TOP1, TOR1AIP1, TOR1AIP2, TP53BP2, TP53I3, TPD52L1, TPMT, TPRG1, TPST1, TRAFD1, TRAP1, TRAPPC8, TREM1, TRIB1, TRIM29, TRIM33, TRIQK, TRPM7, TRPS1, TRRAP, TSC22D2, TSEN2, TSG101, TSGA10, TSN, TSNAX, TSPAN12, TTC13, TTC23, TTC33, TTC39B, TTC39C, TTC8, TTLL5, TTN, TULP2, TUT4, TWSG1, TXNDC8, TXNRD1, TYROBP, TYW5, U2SURP, UACA, UBAP2, UBE2E3, UBE2U, UBE2W, UBIAD1, UBN2, UBP1, UBR4, UBXN4, UCN3, UEVLD, UGCG, UGP2, ULK1, UPB1, UPK1A, UPP2, UQCC5, URI1, USP1, USP24, USP32, USP45, USP46, USP50, USP54, USP6NL, UTP18, UTP6, UTRN, VAPA, VAV3, VCAM1, VCPIP1, VEGFC, VEPH1, VEZT, VGLL4, VPREB1, VPS13A, VPS13B, VPS13D, VPS4A, VPS4B, VPS53, VPS54, VPS8, VRK1, VTA1, VWA8, VWDE, WASHC2C, WDFY3, WDFY4, WDPCP, WDR11, WDR19, WDR41, WDR47, WDR64, WDR7, WDR70, WFDC1, WIPF3, WLS, WNT5B, WRN, WWP1, WWP2, XIRP2, XKR5, XRCC4, XRN1, XYLB, YPEL5, YTHDF2, YTHDF3, ZBED11, ZBTB20, ZBTB37, ZBTB40, ZC3H14, ZC3H6, ZCCHC10, ZCCHC9, ZDHHC1, ZDHHC17, ZDHHC18, ZEB1, ZFAT, ZFP1, ZFP2, ZFP36L1, ZFPM2, ZFTA, ZFYVE26, ZHX2, ZKSCAN1, ZMAT4, ZMYM4, ZMYND11, ZMYND8, ZNF217, ZNF230, ZNF256, ZNF266, ZNF280D, ZNF282, ZNF334, ZNF33A, ZNF354C, ZNF365, ZNF385D, ZNF398, ZNF407, ZNF425, ZNF438, ZNF443, ZNF462, ZNF487, ZNF518A, ZNF521, ZNF566, ZNF586, ZNF592, ZNF608, ZNF618, ZNF629, ZNF638, ZNF648, ZNF695, ZNF708, ZNF74, ZNF746, ZNF770, ZNF780A, ZNF8, ZNF804A, ZNF83, ZNF831, ZNRF4, ZPLD1, ZSCAN12, ZSCAN18, ZUP1

Column: Table8.CSV--ENSEMBL
Caption: Click here for additional data file
Genes (573): AAR2, AASDHPPT, ABCA10, ABCA13, ABCB5, ABCD3, ABI1, ACACA, ACBD6, ACTBL2, ACVR2A, ACYP2, ADAM10, ADGRE5, ADK, ADNP2, AEBP2, AFG3L2, AHCYL1, AHCYL2, AHR, AK7, AKAP13, AKAP9, ALCAM, ALOX12, AMN, AMZ2, ANKFY1, ANKIB1, ANKRD50, ANKS1A, ANKS6, AP1M1, APBB2, APCDD1, APPL1, ARFGEF1, ARFGEF2, ARFIP1, ARHGAP12, ARHGAP17, ARL5A, ARMC9, ARNT, ARNT2, ARPC1A, ARPP19, ASIC1, ASPSCR1, ATAD2, ATF6, ATG10, ATIC, ATL1, ATL2, ATP11B, ATP2C1, ATP8B4, ATPSCKMT, AUTS2, BABAM2, BBX, BCAS2, BCAS3, BET1, BLM, BRIP1, BRSK2, BTBD3, C12orf75, C14orf180, C1orf216, C22orf31, C3orf18, C3orf70, C5orf34, C9orf152, CACHD1, CACNA1C, CACNA1D, CACNA1E, CAMTA1, CASP6, CAST, CBFA2T2, CBLB, CCER1, CCER2, CCL23, CCL8, CCNE2, CD200R1L, CDC42, CDC7, CDCA7L, CDK6, CDK7, CDKAL1, CEACAM1, CEACAM3, CEBPD, CENPK, CEP57, CFAP126, CFAP43, CHAF1B, CHD1L, CHRM3, CHRNB1, CHST11, CHSY3, CKAP5, CLCN3, CLEC1A, CLEC4A, CLIC5, CLSPN, CMC1, CMTM7, CNOT6L, CNTNAP2, COG2, COG6, COQ4, COXFA4, CREB3L1, CREB5, CREG2, CREM, CTDSPL, CWC27, CYRIB, DAAM1, DARS1, DBF4, DCAF10, DCAF12, DCK, DDX1, DDX28, DEGS1, DEMA1, DENND2C, DIP2B, DIPK2A, DIS3, DISC1, DKK3, DLEC1, DMAP1, DNM3, DOCK7, DOCK9, DRAM1, DRC8, DROSHA, DUSP10, ECT2, EDRF1, EEF2K, EEPD1, EFNB3, EGLN3, EHMT1, ELF2, EMC2, EPAS1, EPG5, EPHA4, EPN1, EPS15, EPS8, ERMN, ERRFI1, ETS1, ETS2, ETV6, EVL, EXD1, EXOSC4, F13A1, FAAH, FABP6, FAM117B, FAM177B, FAM81A, FBXO10, FBXO38, FCER1A, FER, FEZ2, FGF8, FGFR2, FLAD1, FLVCR2, FNBP1L, FOXL3, FOXO3, FSIP1, FTO, FZD5, GAB1, GALK2, GALNT10, GBE1, GCSAM, GFOD1, GLCCI1, GNAI1, GNAI2, GNAQ, GNAT3, GPATCH8, GPC5, GPR135, GPR84, GPR88, GTF3C4, GXYLT1, H3C11, HACE1, HCFC2, HDAC9, HDGFL3, HEATR1, HECA, HK2, HMGN2, HPSE2, HRH2, HS6ST1, ICOS, IL10RB, IL22RA2, IMP3, INPP4B, INSYN2A, INTS12, INTS8, IQGAP2, ITFG1, ITGAE, ITGB8, ITM2B, ITPRIPL1, IWS1, JADE1, JCAD, KANSL1L, KBTBD8, KCNJ3, KCNS2, KIAA0586, KIAA0825, KIRREL1, KITLG, KLF5, KLF7, KLLN, KMT5A, KPNA1, LAIR1, LAMC1, LCORL, LDHAL6B, LEO1, LIPM, LNPK, LPGAT1, LRGUK, LRIG2, LRMDA, LRRC1, LRRC8B, LRRK1, LRRN3, LY9, LYPD6B, LYPLAL1, LYVE1, MAB21L2, MACF1, MACROH2A2, MAP3K10, MAP3K9, MAPKAP1, MARCHF8, MATR3, MBOAT2, MDN1, MEF2C, MEIS1, MGAM, MGAT3, MGAT4A, MICAL2, MILR1, MON2, MRFAP1L2, MRPS22, MTMR6, MTNAP1, MTRF1, MYCBP2, MYCN, MYCT1, MYL10, MYL9, MYO10, MYO15B, MYO1D, MYOM2, MYSM1, MYT1L, NAALADL2, NAP1L1, NARS1, NARS2, NAV2, NBPF3, NCOA1, NCOA2, NDUFB10, NEK1, NFIA, NGFR, NIBAN1, NID1, NIPBL, NKAIN3, NMNAT3, NPC1, NR4A3, NREP, NRIP1, NUMA1, OLA1, OLIG3, OSBP, OSBPL1A, OSBPL6, OTUD6B, OXER1, P4HA2, PAFAH1B1, PAFAH2, PARP1, PATJ, PCDH12, PCSK5, PDCD10, PDCD6IP, PDE5A, PDYN, PDZD8, PGAP2, PHACTR2, PHC2, PHF12, PHF14, PIGL, PIGR, PIM1, PISD, PITRM1, PLA2G4A, PLB1, PLCB1, PLEKHG7, PLEKHO2, PLK1, PLPP3, POLD2, POLH, POM121C, POU2F1, PPM1L, PPP1R1C, PPP2R5A, PPP4R2, PREX1, PREX2, PRKCI, PRKD3, PROK2, PROM1, PRPF31, PRPH2, PRTFDC1, PSAT1, PSKH2, PSMA1, PTBP2, PTEN, PTGER4, PTPN13, PUM3, PYGB, R3HDM2, RAB3GAP1, RAB3GAP2, RAD51AP2, RAD51B, RANBP3L, RAP2B, RAPGEF2, RAPGEF6, RASGEF1B, RBL2, RBM26, REEP3, REL, REPS1, REV1, RGS6, RIGI, RIN2, RNF213, RNF38, ROCK1, RPS14, RPS23, RPS6KA2, RRAGC, RTKN2, RUSC2, RXFP1, S100B, S1PR1, SAMD1, SATB1, SCIN, SCN11A, SDC4, SDHAF4, SDR42E1, SELL, SEMA3D, SESN1, SESN3, SETD2, SH3GL2, SHOC2, SLC10A4, SLC24A2, SLC39A8, SLC45A1, SLC45A4, SLC4A4, SLC4A8, SLC5A11, SLC71A2, SLC9A9, SLCO3A1, SLCO4A1, SMAD6, SMARCB1, SMC4, SMG1, SMIM15, SNCA, SNTB1, SNX2, SOCS7, SOWAHC, SPACA9, SPIDR, SPOPL, SPR, SPRY1, SPRY2, SPTBN1, SSBP2, STARD13, STK33, STK4, STMP1, STN1, STT3B, STX8, STXBP5, STXBP6, STYXL2, SUCLA2, SUMO4, SVIL, TAF2, TAFA2, TAMM41, TBC1D2, TCF12, TECTA, TEK, TET2, TGFA, THBS1, THRB, TIAM2, TM4SF4, TMEM131L, TMEM144, TMEM170B, TMEM238, TMIGD1, TMX4, TNFRSF1B, TNFRSF8, TOGARAM2, TPK1, TRAF3, TRPM7, TSC22D2, TSHZ1, TSNARE1, TSPYL5, TSPYL6, TTC17, TTC36, TTC8, TTF1, TUBB2B, TUBE1, TXNDC11, TXNDC8, TYW1B, UACA, UBE2E2, UBE2Q2, UBR5, UBXN1, UBXN2B, UGCG, UGGT2, UGT2B11, UPF2, UQCC2, USF3, USP44, UST, UTP18, UTRN, UVRAG, VAPA, VPS13A, VPS41, VPS53, VPS8, VWA3B, WDR47, WDR86, WFDC2, WHRN, WIPF3, WWC1, XCL2, XRCC4, XYLT1, YIPF1, ZC3H14, ZCCHC2, ZCCHC24, ZCCHC4, ZFAND3, ZNF107, ZNF430, ZNF462, ZNF521, ZNF575, ZNF629, ZNF687, ZNF8, ZNRF3

Column: Table8.CSV--SYMBOL
Caption: Click here for additional data file
Genes (569): AAR2, AASDHPPT, ABCA10, ABCA13, ABCB5, ABCD3, ABI1, ACACA, ACTBL2, ACVR2A, ACYP2, ADAM10, ADGRE5, ADK, ADNP2, AEBP2, AFG3L2, AHCYL1, AHCYL2, AHR, AK7, AKAP13, AKAP9, ALCAM, ALOX12, AMN, AMZ2, ANKFY1, ANKIB1, ANKRD50, ANKS1A, ANKS6, AP1M1, APBB2, APCDD1, APPL1, ARFGEF1, ARFGEF2, ARFIP1, ARHGAP12, ARHGAP17, ARL5A, ARMC9, ARNT, ARNT2, ARPC1A, ARPP19, ASIC1, ASPSCR1, ATAD2, ATF6, ATG10, ATIC, ATL1, ATL2, ATP11B, ATP2C1, ATP8B4, ATPSCKMT, AUTS2, BABAM2, BBX, BCAS2, BCAS3, BET1, BLM, BRIP1, BRSK2, BTBD3, C12orf75, C14orf180, C1orf216, C22orf31, C3orf18, C3orf70, C5orf34, C9orf152, CACHD1, CACNA1C, CACNA1D, CACNA1E, CAMTA1, CASP6, CAST, CBFA2T2, CBLB, CCER1, CCER2, CCL23, CCL8, CCNE2, CD200R1L, CDC42, CDC7, CDCA7L, CDK6, CDK7, CDKAL1, CEACAM1, CEACAM3, CEBPD, CENPK, CEP57, CFAP126, CFAP43, CHAF1B, CHD1L, CHRM3, CHRNB1, CHST11, CHSY3, CKAP5, CLCN3, CLEC1A, CLEC4A, CLIC5, CLSPN, CMC1, CMTM7, CNOT6L, CNTNAP2, COG2, COG6, COQ4, COXFA4, CREB3L1, CREB5, CREG2, CREM, CTDSPL, CWC27, CYRIB, DAAM1, DARS1, DBF4, DCAF10, DCAF12, DCK, DDX1, DDX28, DEGS1, DEMA1, DENND2C, DIP2B, DIPK2A, DIS3, DISC1, DKK3, DLEC1, DMAP1, DNM3, DOCK7, DOCK9, DRAM1, DRC8, DROSHA, DUSP10, ECT2, EDRF1, EEF2K, EEPD1, EFNB3, EGLN3, EHMT1, ELF2, EMC2, EPAS1, EPG5, EPHA4, EPN1, EPS15, EPS8, ERMN, ERRFI1, ETS1, ETS2, ETV6, EVL, EXD1, EXOSC4, F13A1, FAAH, FABP6, FAM117B, FAM177B, FAM81A, FBXO10, FBXO38, FCER1A, FER, FEZ2, FGF8, FGFR2, FLAD1, FLVCR2, FNBP1L, FOXO3, FSIP1, FTO, FZD5, GAB1, GALK2, GALNT10, GBE1, GCSAM, GFOD1, GLCCI1, GNAI1, GNAI2, GNAQ, GNAT3, GPATCH8, GPC5, GPR135, GPR84, GPR88, GTF3C4, GXYLT1, H3C11, HACE1, HCFC2, HDAC9, HDGFL3, HEATR1, HECA, HK2, HMGN2, HPSE2, HRH2, HS6ST1, ICOS, IL10RB, IL22RA2, IMP3, INPP4B, INSYN2A, INTS12, INTS8, IQGAP2, ITFG1, ITGAE, ITGB8, ITM2B, ITPRIPL1, IWS1, JADE1, JCAD, KANSL1L, KBTBD8, KCNJ3, KCNS2, KIAA0586, KIAA0825, KIRREL1, KITLG, KLF5, KLF7, KLLN, KMT5A, KPNA1, LAIR1, LAMC1, LCORL, LDHAL6B, LEO1, LIPM, LNPK, LPGAT1, LRGUK, LRIG2, LRMDA, LRRC1, LRRC8B, LRRK1, LRRN3, LY9, LYPD6B, LYPLAL1, LYVE1, MAB21L2, MACF1, MACROH2A2, MAP3K10, MAP3K9, MAPKAP1, MARCHF8, MATR3, MBOAT2, MDN1, MEF2C, MEIS1, MGAM, MGAT3, MGAT4A, MICAL2, MILR1, MON2, MRPS22, MTMR6, MTNAP1, MTRF1, MYCBP2, MYCN, MYCT1, MYL10, MYL9, MYO10, MYO15B, MYO1D, MYOM2, MYSM1, MYT1L, NAALADL2, NAP1L1, NARS1, NARS2, NAV2, NBPF3, NCOA1, NCOA2, NDUFB10, NEK1, NFIA, NGFR, NIBAN1, NID1, NIPBL, NKAIN3, NMNAT3, NPC1, NR4A3, NREP, NRIP1, NUMA1, OLA1, OLIG3, OSBP, OSBPL1A, OSBPL6, OTUD6B, OXER1, P4HA2, PAFAH1B1, PAFAH2, PARP1, PATJ, PCDH12, PCSK5, PDCD10, PDCD6IP, PDE5A, PDYN, PDZD8, PGAP2, PHACTR2, PHC2, PHF12, PHF14, PIGL, PIGR, PIM1, PISD, PITRM1, PLA2G4A, PLB1, PLCB1, PLEKHG7, PLEKHO2, PLK1, PLPP3, POLD2, POLH, POM121C, POU2F1, PPM1L, PPP1R1C, PPP2R5A, PPP4R2, PREX1, PREX2, PRKCI, PRKD3, PROK2, PROM1, PRPF31, PRPH2, PRTFDC1, PSAT1, PSKH2, PSMA1, PTBP2, PTEN, PTGER4, PTPN13, PUM3, PYGB, R3HDM2, RAB3GAP1, RAB3GAP2, RAD51AP2, RAD51B, RANBP3L, RAP2B, RAPGEF2, RAPGEF6, RASGEF1B, RBL2, RBM26, REEP3, REL, REPS1, REV1, RGS6, RIGI, RIN2, RNF213, RNF38, ROCK1, RPS14, RPS23, RPS6KA2, RRAGC, RTKN2, RUSC2, RXFP1, S100B, S1PR1, SAMD1, SATB1, SCIN, SCN11A, SDC4, SDHAF4, SDR42E1, SELL, SEMA3D, SESN1, SESN3, SETD2, SH3GL2, SHOC2, SLC10A4, SLC24A2, SLC39A8, SLC45A1, SLC45A4, SLC4A4, SLC4A8, SLC5A11, SLC71A2, SLC9A9, SLCO3A1, SLCO4A1, SMAD6, SMARCB1, SMC4, SMG1, SMIM15, SNCA, SNTB1, SNX2, SOCS7, SOWAHC, SPACA9, SPIDR, SPOPL, SPR, SPRY1, SPRY2, SPTBN1, SSBP2, STARD13, STK33, STK4, STMP1, STN1, STT3B, STX8, STXBP5, STXBP6, SUCLA2, SUMO4, SVIL, TAF2, TAFA2, TAMM41, TBC1D2, TCF12, TECTA, TEK, TET2, TGFA, THBS1, THRB, TIAM2, TM4SF4, TMEM131L, TMEM144, TMEM170B, TMEM238, TMIGD1, TMX4, TNFRSF1B, TNFRSF8, TOGARAM2, TPK1, TRAF3, TRPM7, TSC22D2, TSHZ1, TSNARE1, TSPYL5, TSPYL6, TTC17, TTC36, TTC8, TTF1, TUBB2B, TUBE1, TXNDC11, TXNDC8, TYW1B, UACA, UBE2E2, UBE2Q2, UBR5, UBXN1, UBXN2B, UGCG, UGGT2, UGT2B11, UPF2, UQCC2, USF3, USP44, UST, UTP18, UTRN, UVRAG, VAPA, VPS13A, VPS41, VPS53, VPS8, VWA3B, WDR47, WDR86, WFDC2, WHRN, WIPF3, WWC1, XCL2, XRCC4, XYLT1, YIPF1, ZC3H14, ZCCHC2, ZCCHC24, ZCCHC4, ZFAND3, ZNF107, ZNF430, ZNF462, ZNF521, ZNF575, ZNF629, ZNF687, ZNF8, ZNRF3
